Gene lists read by software from the paper's tables and supplementary files (Rummagene). Names were converted to human gene symbols, whatever the organism studied; row order is not kept.

Genes (1155): SENP8, HSDL2, TRNT1, PRKACB, RIN3, FPR3, ZNRF3, MLLT10, NRG1, SPATA6, ZNF462, COL1A1, ZSCAN2, FAM20A, AKAP17A, XK, APOBEC3D, XRCC4, ADAMTS18, CSPP1, TCEA3, VPS45, GDA, DPH3, EIF3A, CACYBP, TRIM36, NALF2, CSRP1, SINHCAF, NIT1, PRRC2A, SALL2, RORB, NONO, RPS6KA3, SULF1, RNF182, RIF1, PCDH11Y, KBTBD3, TP63, ZNF322, NUAK1, UBE2L3, TC2N, CAMKV, POLD4, ARFGEF1, MRTFB, PML, ZNF638, ANPEP, LEKR1, PTS, TMEM86A, RGS4, SRRM1, CFAP70, LDLR, SLC4A8, B4GALT5, MACF1, MARK3, A2ML1, ABCA6, SYK, CREB3L2, SIX1, SYT9, HLA-A, STT3A, ARMC5, PIGO, OR51E2, CPEB2, BTG1, MBD6, POLDIP2, MTM1, GLT8D2, TCTN3, KIF14, NUF2, FTCD, TENT4B, DSCAML1, FRMD4B, F13A1, KIF3B, CCNL2, KIAA1328, WDFY2, RAB37, TENT5A, ATP5MC3, PODNL1, BCL11A, CAMK2G, CHMP1B, ACTR8, CHRDL1, CSF1, POLR2J, EFCAB5, ITPRIP, HDHD2, MKNK1, NT5DC1, DDIT4, TAOK1, APPBP2, TCF3, CYP1A2, RNF32, TCF12, LRRC58, POFUT4, IGFBP4, RERE, SLC30A5, THEMIS2, PRPF3, EMX2, ZC3H6, SETD2, MDM4, CPD, SLC2A11, SLC6A3, USP8, TMTC3, SPA17, SPTBN1, NCR3, PTPRN2, TMC8, SYNPO, SIGLEC15, RECK, DFFA, ATMIN, DUSP28, ZNF74, ETV3, TBC1D2B, PFKFB2, DTD2, STX12, LAMP5, ZNF620, CAPN6, HUS1B, PSG7, PCNT, POLR1B, YES1, CCZ1B, RUNX1T1, CAPZA2, CYTH3, CTSV, NQO1, THAP6, BIN3, BCL9L, RELN, SCYL2, TRAPPC8, MARK4, MLLT3, DAPK1, CASP1, CCT2, RPS7, RAB1B, CAPN10, AQP9, TNFRSF19, SIGLEC6, WDR55, CCDC102B, TBC1D20, C17orf58, TBX18, MON1B, DISP2, TRMT10A, PGBD2, SLC16A6, NLGN3, PHLDB1, CYP4V2, RARB, ANKRD55, TMPO, COPB1, DERL3, MEIS1, HSPB6, SPTLC2, CYGB, NCKAP1, FGGY, TFEC, CD69, ATF5, PSTK, PCCA, DSC2, AEBP1, BCL2L15, ANAPC15, ZNF485, FBXW8, TSC22D3, GPM6B, EFCAB6, EIF4EBP2, TIMELESS, VNN1, TMEM260, WNT3, OTUD6B, ANO4, SCARB2, PGK1, ABHD16A, SLC35G1, BICD2, RAB5A, PPP5C, CNKSR1, NHLRC2, OIT3, TFG, SLC4A7, TMUB2, ZNF266, NARF, VASH2, CNOT9, FGD4, TESK2, SEL1L, MYO5C, OTUD7B, ABCC9, DCAF1, CUL5, TMEM254, GRB14, MAGI3, GOLGA8A, GBA2, ADPRH, ATP5F1D, DIPK1B, CAT, PDE4DIP, HIRIP3, PSMD10, ARMC1, ATP8B3, GLI2, ESR2, TRIM10, PANX1, SMPDL3B, SERPINB5, PORCN, GOT2, SLC38A2, POLR1H, SLITRK5, NET1, EXOC2, HLA-DOA, CRB1, RBMS1, EPHA3, SCML4, TNFRSF21, LGALS8, RANBP17, SNRPN, PPHLN1, DUSP5, DMKN, SETD3, HLA-F, ZNF57, NSD1, C8orf33, VTA1, RHOBTB3, KCNMB2, GABRA2, EPS15L1, SYTL2, ZNF12, GPX8, DISC1, TCAIM, C2orf69, ZC3H15, BACE1, COMMD3, GREB1, RTL10, DNPEP, SLC13A4, AMIGO1, UBAC2, DENND5B, TMEM125, CENPO, SRD5A2, RANBP6, TOMM70, CPXM2, GDE1, ADAM22, ENPP3, GRB2, NOVA1, IRAK1, DTX3L, UGT8, YIPF5, VASP, RAB3GAP2, TES, HMGCL, KLK12, CCM2L, PIGB, CYRIB, AGA, RIC8B, CEBPG, ACADM, SEC11C, SLC1A3, COL6A2, CRLS1, DSE, THUMPD1, LNPK, MYB, MXD1, ARSD, RAB21, PRPS1, STX7, TRO, SP140L, C22orf39, NETO2, AHR, TTN, SRSF6, OMD, SLC25A36, ZBTB1, PDZD2, MSR1, ZNF718, TM7SF3, NOD2, SLC37A1, HSP90B1, MYH10, AP2A2, KLHL6, RDH11, SPATA1, COL11A2, SLC25A44, HOXD3, MTFP1, SGPL1, CTSD, SERPINA1, FEZ1, ZNF827, LIX1, NT5C2, PMAIP1, ZNF830, RBM20, IL12B, CHST14, ANO10, PLCB1, TMEM14C, SCRIB, ITGBL1, NR5A1, PCDH19, TNIP1, RCSD1, ZMYM4, FBXO9, MASP1, CYP3A4, CCDC22, CLP1, PARVA, ACP3, SAMD8, LONRF3, MED17, DLGAP2, CDC42SE2, ABHD1, PIGZ, MRPL2, LMX1A, ZNF566, SLC19A3, AKAP13, RGS14, GARIN1B, CRY1, ACACB, PHACTR3, GNG2, PSMA1, CEP164, SERPINE1, TRAK1, SEPTIN6, ASXL3, SLF2, ENOSF1, TRIM23, NECTIN2, ERBB3, HAL, IQCH, PHACTR4, EEF1A1, TGFA, RYR2, CUL4A, UBL3, HPS4, POLR2L, RAP1GDS1, UVRAG, SAMD4A, ESPL1, HLA-DPA1, ADRA1A, ARL6, AFAP1L1, RWDD2A, SDK2, OSBPL7, KCNH8, INHBC, ERCC6L2, TJP1, RPRM, ZFAND1, GBP5, PDXDC1, XPO4, CARD8, ZNF8, GCLC, CEP128, CD27, TMEM74, WIZ, ZNF572, IFT52, TMEM234, ADAM33, PSMB8, BCL11B, GPC6, KRI1, DNAAF10, TENT5C, SPTSSA, MELK, OTOR, MAGEB2, NOX5, SLC12A8, NYAP1, ZNF2, FANCD2, SLC39A13, CGRRF1, ZNF226, ZIC5, NSFL1C, CCNC, RNF2, RPS3, ZFHX4, MAP3K4, TMEM245, DBF4, CNTN4, TNRC18, SOHLH2, RCOR3, MRPS18A, TRAF1, ARK2N, SYT14, KLF12, DICER1, WARS1, VWA3B, UBIAD1, GRAMD1C, NXF1, STAC, TSC22D2, LRRC2, CYP46A1, TM9SF2, STXBP5, CDADC1, TRIM4, GNB5, GOLGA2, DIO2, NLRC5, TTLL11, XRCC5, PHF20L1, CRELD2, SELENOF, PPIB, PAPPA, RHEX, ATAD2, SBF2, TRIM2, MAP2, PHLDB2, TAF15, EPDR1, HDGF, FUCA2, CTSS, BAZ2B, CEPT1, LIMK1, RPA4, GOSR2, MTA1, SACK1A, DHX57, LDB3, EIF4ENIF1, IHO1, SWT1, IL27RA, TAOK3, ADAMTS13, CCDC149, SLC13A5, NEGR1, NSD2, PPP4R3A, BOLA1, FXYD2, GALNT13, DHX34, GPN1, SLFN5, IFRD1, ACTR1A, FRMD4A, KDELR3, CUL3, RPE, GRM7, SUMO2, ZNF627, CSNK1G3, EI24, CCDC33, HLA-C, DEGS1, CIP2A, PDIA3, PLEKHA2, SMC4, KALRN, CAMKK1, GLYAT, BLTP2, SUSD4, STN1, SNX17, HDAC9, VPS50, HPS5, BMPR1B, CDH6, PTK2B, UBXN2A, AARS2, RPAIN, PAXIP1, TET2, SCAMP1, TIAM1, YBEY, OBSL1, PDE1C, BTNL3, BAAT, UGT3A1, SP3, USO1, BTN3A2, ABHD5, TCF19, RBIS, TM4SF1, SUDS3, CACNA1G, IFNA8, MRPL35, ANGEL1, HARS2, MIB1, SIM2, JMJD1C, PSMF1, GM2A, PPME1, FDFT1, BICD1, RBCK1, FAAP100, TNS4, ZNF446, FOXRED2, MR1, ZNF875, NUP210, NDUFAB1, SYNE1, COA1, ARL5A, CYP4F3, CHERP, RORC, SNAPC3, SNX13, TCF20, ORC6, PIGA, SOX7, NPR3, OLIG3, EYA2, PROSER3, CXCL14, RAP2A, SLC38A1, WFDC1, TXNL4B, APOL4, PROX1, ADGRF1, CDC23, FBXL3, C12orf43, KLHL22, CBX1, COG3, MRRF, DMRT2, SYNPO2L, SAFB2, DHX30, BMF, TMEM131, ITK, CD300LG, YY1, TM2D2, TAL1, ME1, ZNHIT6, JAZF1, BROX, RBMX, SMARCAL1, GBF1, ACAD8, ANKAR, LRRFIP1, PDIK1L, PXYLP1, SP5, CD164, MTMR14, BACE2, TGFB2, MARVELD3, WSB1, KLHL21, GOLGA4, ITGAL, ADH6, RAD51B, SRI, PRKAR2A, ZNF146, TMEM178A, FHIT, MYO15A, CHD1L, ALS2, RBM47, QRSL1, DCLK1, MAP3K7CL, MAGOH, KNDC1, BCL2L13, PHACTR2, ENO1, RBBP6, OLA1, KLHL7, ZNF800, NSG1, ADCY2, NUMA1, RIGI, DENR, FKBP11, FGF13, SLC17A7, GRIA2, KCNK17, MOCS1, PPP1R17, USE1, ZNF844, PRKRIP1, PPIL6, CREB1, CD300LB, MYO5A, CD44, KIF18A, SCN3B, AOPEP, LIAS, ANGPT2, COX4I1, METTL8, NEMP1, ERN1, ACVR2A, KIF23, TTC8, TUB, MEA1, BKGD, VSIG4, STK38L, PTGR1, DNAAF9, AHCYL1, MTHFD1L, ZFP90, KCNJ14, DNAI7, MARCHF3, ZSCAN20, ZBTB18, PREB, EIF2S1, NFATC3, EIF2S2, NT5C1B, RPL7L1, BSPRY, RASGRP2, PACS1, SLC38A6, HUS1, ATR, SYT11, GATD1, COQ8B, MMP16, GOLGA1, ATP5MG, TSPAN31, SLC22A4, PSMB10, OPA3, PRKAA2, WSB2, STMN3, STON1, LYSMD3, SMARCC1, SDCCAG8, KIAA1217, ZSCAN32, TGFB3, LMF1, YBX1, RNF213, SEMA4F, CNTN6, BTBD10, TSPYL5, TMEM67, MSANTD2, DELE1, SLC17A6, CMPK1, KRT85, BDH1, YTHDF1, MTFR1L, SLC12A9, PWWP2B, ARPC1A, KLHL27, CALCRL, ZNF527, NUB1, DUSP6, IPO8, LMAN2L, DNAJC18, CILK1, FAM81B, RPL11, TPCN2, CARF, ABCC5, POLH, JADE2, ERBB2, COL8A1, C1RL, NFS1, PLCG2, EXOSC2, CASP10, HMGCLL1, KMT2A, SLIT1, HACD4, POMT2, IL1RAP, SPOCK1, KPNA4, HIBCH, RNF103, AHI1, IVNS1ABP, CEP57, BEAN1, ANTXR1, NMNAT2, XYLB, MASTL, CFLAR, DHRS12, ADIPOQ, FHIP2B, BEX1, PPIL2, BRAF, DOCK10, TCTA, RSAD1, ITPRIPL1, AFF4, KREMEN1, GOLM2, RASSF6, TULP3, PHF12, PIP4K2A, GTSE1, GTF2IRD2, PDE7A, RALA, NBPF10, WAPL, MGAT4A, FOXK2, SNX22, GLT8D1, GZMK, TRAPPC3, CNOT8, ANO6, AGGF1, NKIRAS1, PEX14, CCDC171, SOSTDC1, OLFM3, NBPF8, RHOBTB1, SDAD1, ERCC5, KCTD2, PAIP2, GTSF1, TMEM219, MCM8, HLA-DMB, TTC12, DKK3, KPNA1, CLASP1, ARHGAP29, CAST, BHMT2, CDC14B, ARHGEF39, ACO1, NR1D2, ETV1, CLTRN, PCDHAC1, NXNL2, TIMM8A, ELP5, FAM171B, NOS1, FAS, ASPRV1, TTC3, ARHGAP25, TRMT6, OXTR, BCL7A, AKAP8, TUBA4B, NFRKB, MTURN, IL11RA, RAD51, NLGN4X, TBC1D8B, BRCC3, ZIC2, CYTH2, CISD3, ERGIC1, LCA5, EXOC3L2, ZNF578, F3, SWSAP1, TSEN15, ENPP1, ZDHHC4, ZNF776, KLK11, HMG20A, POLR2K, SAMD3, OGFRL1, SPATA17, MPZL2, SNED1, APBB1IP, COPS7B, CNOT2, PPP1R8, DNAJC16, FAM120A, ALPK1, KXD1, PIK3CA, FADD, NR2E3, ZNF160, TNIK, C1orf174, NEFL, ENTPD5, GOLT1B, REPIN1, JRK, ZNF569, BAG1, IRAK1BP1, ADGRA2, GABBR2, TTF2, ITSN1, COMMD6, DACT3, MPPED2, DNER, SLC25A4, AP3M2, SON, HMGA2, RAB3IP, HSD17B12, NELL2, MUTYH, RPL9, ABCD1, PRR23E, NID1, ZNF384, CYP19A1, DONSON, MRPS27, SMYD4, FIGNL1, TUBA1A, GPR161, LYLDT1, SPIDR, CBFB, SH3RF2, DPM1, SLC14A1, NF2, FGF14, ZNF451, MCM4, EXOC8, SULF2, MAB21L4, RPL8, B3GNT2, MRPS16, PIK3IP1, TBCEL, NUCB2, MAP1LC3B, KLK15, NRXN3, PSG1, DORIP1, POTEM, NLN, IPPK, ZNF430, CCNYL1, EFCAB14, ACVR1, CFDP1, DPYSL3, WASF2, NEK11, ADA2, YWHAH, TULP4, USP6, SLCO2A1, MED11, PSEN1, DCLRE1C, BMP1, SF3A3, UBE2D2, KRIT1, PIK3R3, AQP1, KCNJ10, PPARA, JAKMIP3, ZSCAN29, CNOT10, CHRNB4, UBQLN2, MRFAP1L1, SLC25A37, SFPQ, PRPF4, USP40, XAF1, ZCCHC4, JAK1, ZBTB11, TMEM127, RORA, ANKRD12, SPCS2, FAM167A, VWCE, TBX2, CHEK1, PATJ, USP38, PITPNA, RABGGTB, SRR, SLC49A4, GRM1, ABRAXAS1, PABIR2, CASP8, GPRASP1, MTRFR, LRPPRC, KANK2, SLC9C2, ALG10, EBF3, PWWP2A, CNIH1, KLF13, ZNF496, TRIO, GORASP1, SHPRH, GDPD1, RALGPS1, CACNA2D3, TTC17, ABRAXAS2, ATP11B, SLC35A5, HERPUD1, RAB5IF, SLC44A3, CALHM1, PRDM2, HMBOX1, SRD5A3, EIF2AK4, SIX4, SMG1, CREB3L1, TMOD3, BCAT1, CLCA2, ATF2, KMO, TOB2, S100PBP, MLF2
Column: pone.0022508.s007.xls-Tissue_7A-miR-193a-5ptgts_M

Genes (68): PSMF1, ANKS1A, IPO8, NOVA1, SYT11, ASPRV1, SENP1, AJUBA, ARK2N, FAM107A, HSPB6, MYO1D, NUAK1, MLLT10, NEGR1, OLA1, MYO5A, RDH11, ITSN1, BMF, SLC22A3, TNFRSF19, SLC7A1, PFKFB2, CEP57, DSCAML1, CYGB, ANGEL1, RAP2A, ACVR1, IPPK, KMT2A, NTRK2, XPO4, ZMYM4, GABBR2, UBE2D2, ZNF827, GOLGA8A, GATAD2B, GRIK3, DACT3, CUL3, MBD6, EEF1A1, MMP16, NETO2, SRSF6, SRSF10, RHEX, CDK14, OTUD5, CHST14, COL1A1, TSC22D2, GBA2, ZNF830, METTL8, BLTP2, PIP4K2B, HIC2, RUNX1T1, CREB3L1, WIZ, MEAF6, POLDIP2, EBF3, BCL11B
Column: pone.0022508.s007.xls-Tissue_7A-miR-193a-5ptgts_TS

Genes (464): LDLRAD4, LMO3, GHITM, PIGK, FXR1, PDS5A, MRPS25, GPR107, S1PR1, XIAP, PCGF3, SYT11, CPEB1, SDHC, TMCC1, SERBP1, KCTD2, ING5, SYNGR2, WLS, MAP1LC3B, MRFAP1, MIDEAS, EIF5A2, NR3C1, KRIT1, CLASP2, IGF1, CDH2, HSPA4, TCEA1, NONO, GOT2, APBA2, SORBS2, GXYLT1, GRB2, SLC5A3, CHIC1, KITLG, CRK, ABCC5, MEIS2, SLC6A6, HNRNPF, F13A1, RANBP2, CNOT7, RELL1, TC2N, DMD, ARHGAP44, CCND2, RUSF1, EEF1AKMT2, NUFIP2, HDAC4, EVI5, FAM120C, COPS2, GLRA3, DHX15, DNAJA2, ST7, SUZ12, ACAP2, PCDH19, WTAP, SMG7, FANCF, NR2C2, RAP1A, SPRED2, MOB3B, ENAH, YAF2, LRP6, BMI1, SMARCE1, EYA4, MSANTD4, CALN1, PDE12, RHOBTB3, NRK, KDM7A, MMP16, DHDDS, STAG2, TNFRSF21, ETV1, RIT1, MRPL22, TLL2, IL6R, WWC2, SEPTIN6, CACNA1C, USP14, HS2ST1, ATP6V1A, SNX16, ID4, NRP1, TSHZ3, LIMCH1, DLG1, ANKFY1, PRPS1, PIK3R1, ECPAS, LHFPL3, ZFP36L1, CEMIP2, FZD3, TMEM47, TFCP2L1, MTMR12, VGLL3, CYBRD1, PCSK6, CRKL, NPAS2, WARS2, CPEB3, CMPK1, SASH1, MDK, HIPK2, LIN7C, E2F3, RPL15, MYO10, UNKL, SMIM15, BLCAP, CNOT4, SPOPL, RAI2, SUPT7L, PRRG1, NEXMIF, SMARCD2, CREBRF, SGCB, MZT1, BAHD1, PAK5, PPP1CB, SMAP2, DCUN1D4, FLNC, CTSB, ARPC5, ONECUT2, PALM2AKAP2, TSPYL5, ZNF3, GDAP1, ELL2, KLHL36, TNKS, FHIP2A, CYLD, EMILIN2, UBE2D3, NXT2, ATL3, USP44, MIER3, SOBP, CYRIB, TSC22D4, SHMT1, TANC1, CDK6, PI15, ZNF516, GSPT2, ALG9, NAA40, QSOX2, EIF2B1, BICDL2, RAD21, SREK1IP1, DPM2, CDKN1C, RAC1, GSPT1, ANKH, TOMM70, ADIPOR1, ZNF664, RIMKLA, MEX3D, CPD, SH2B3, SLC71A1, PPIL2, PUS7, ATF7IP2, ACVR2B, TNPO1, SENP5, PBX3, MED21, KIAA1549, PDE4D, KDSR, FOXQ1, EPN2, ARMCX2, PHF1, EGR3, PPP2R5B, OTUD7B, ALKBH5, USP46, DPYSL3, PHF8, DICER1, RAP2B, TBX2, EFS, DESI2, CLASP1, NCAPD3, ZMIZ1, ARHGEF39, CUX1, RXRA, PHTF2, TMEM64, ENPEP, CDK13, RSU1, BANP, TRAPPC8, YWHAE, SALL2, TSC22D3, LOXL3, IFT57, AIF1L, TGFBR2, TFAP2B, OLA1, HELZ, TAMALIN, DLGAP4, NABP1, CCNL2, GMCL1, ARPP19, ELOVL6, KCTD9, DLX1, PTGER3, TGFBR1, CKAP5, GOLGA1, CBL, DLG2, WNK1, SLC35C1, FLRT3, PTBP3, CAPRIN1, RNF150, MAPK1IP1L, SATB2, SLC6A8, NPC1, SCOC, OXSR1, LNPK, PARD6B, RAP2C, MAX, TANC2, DNER, MINDY2, RBBP6, SUPT16H, MKLN1, TSC1, CHFR, ATP13A3, ARL5A, HLTF, YES1, MYRF, DTNA, SKAP2, PPP2R2C, PRKG1, ADGRL1, DIXDC1, RAD23B, PURB, PPP1R11, PDCD4, MAPK1, PHF20L1, KCNS3, GOLGA3, ARFIP1, MEGF11, PFKM, BOD1L1, CSNK1E, DCBLD2, CNOT6L, MEX3A, KLF13, GTPBP2, C21orf91, TLK2, PLK3, SRSF7, DIP2C, AK2, DBN1, RBM24, IGF2BP3, ZIC3, CEP68, GNS, GPBP1, PLCG1, TFAP2C, NALF1, ETS2, WDR1, PTPRB, SMARCC1, B4GALT6, MLLT3, POPDC1, CALD1, ARMC1, PYGO2, HOXA10, ZBTB33, TPD52, TIAM1, SPTSSA, MGRN1, PTEN, SHB, NAP1L5, KCMF1, HNRNPC, RTKN2, SUSD6, KAT6B, FBXW7, OSBPL3, ARF1, BHLHE22, STK24, MTDH, PRKAR1A, HS6ST1, SPTLC2, PER2, CD99L2, NEGR1, ATRX, FOXO3, ABHD13, TMEM106B, SND1, TNKS2, POLE4, PPM1H, YWHAQ, PHC1, MOB3C, CXCL14, SNTB1, TRIAP1, ATG14, PCGF5, ARL8B, PGR, ATP11A, IGF1R, TRIM36, RIMS4, ARL4A, NCDN, CNBP, SP1, DAZAP1, SPCS2, PPP1R3F, RASA1, YIPF5, RHOBTB1, AGFG1, MYT1L, ANKRD52, SNTB2, FIGN, TENT4B, PRKAG2, NIPA1, ZFHX4, MAT2A, YWHAZ, ANKRD13A, TBL1XR1, GMFB, MYH10, VPS37B, TPD52L2, MAGI1, SIN3A, SOX4, SIAH2, SEMA3A, HIVEP2, N4BP1, VKORC1L1, NDRG3, CLCN5, HEY1, ASH2L, GLIS3, AUTS2, PCDHAC1, MIER1, MN1, AP3M1, TWF1, YTHDF1, TRAF7, XPO1, ESRRG, FKBP5, DCP1A, ZMYM4, TNRC6B, STK4, PAN3, MAPK8IP3, LAMP1, UBE2Z, SS18, ARHGAP26, VIM, BCAT1, GNAI1, ZNF652, ZC3H7B, IPO5, DCAF12, GID4, PLAG1, HACD3, EPB41L4B, IKZF2
Column: pone.0022508.s007.xls-Tissue_7A-miR-320atgts_TS

Genes (2040): DDX21, MAP3K4, KISS1R, TUBGCP4, TMEM185B, FANK1, CABYR, RNF11, EFHC2, PRICKLE1, UPF3B, AP5Z1, HBS1L, LCN10, CHIC2, ACLY, NPAT, TULP4, FAM219B, FAABTP, GDA, CERS6, PPP1R17, TMEM128, PIK3R1, CDH18, ZNF862, NR3C2, IL18BP, FERMT1, ZSWIM7, NGRN, ICAM1, THUMPD3, PARVA, PCGF3, MDM2, HNRNPA1, VBP1, CDR2, STMN1, LMO7, TM2D1, LGI2, RNF125, FER1L5, DENND4C, MYO1G, EIF4A2, GREB1, LRCH2, SSTR1, RNF213, EPB41L4B, KCTD12, ASB7, EBPL, ACTR6, TCF12, GINS2, MEST, KLHL4, RPL3, B4GALT5, NECAP2, DPYS, NOL8, PSMB8, AKAP11, TFDP1, OPHN1, BTLA, FAM221A, SCAND3, OBI1, ARFGAP3, WNT16, MYB, DNAAF10, DNAJA4, OVOL2, RAD51AP1, FAM120B, HMBS, MON2, SCUBE3, PFDN1, PHLDA1, POLE3, ARHGAP20, PRDM6, TOR1AIP1, SLC25A26, RCSD1, EVA1C, IQCH, SFN, CAPRIN1, TRIB2, KIRREL3, SLC35B4, COL11A2, CYP4A11, SORBS2, HGF, MED22, KLHDC2, PGM2, DNAJC21, TMEM268, PI4K2A, SUV39H1, SRSF5, ATG3, SMYD1, RAB1A, TPCN2, ZNF226, PGBD2, KCNS2, ABCA13, TYW5, CFAP91, MSR1, GATA3, HIP1, SMAP2, CDC42SE1, TOX3, SPRY3, TMEM260, CEP95, GUF1, KLHL7, MFAP3, SCOC, DYNLRB2, SRSF2, AGA, ARHGAP28, ANKDD1A, ITGAL, YEATS2, PDCD5, TYR, BBS7, THSD7B, SAMD12, CHST10, SEMA6D, MLLT11, BCAS2, AP2A2, ZNF26, GPHN, IGF1R, EEF2K, COMMD9, MTX2, PSMG2, PKP4, BLTP2, USP31, BMP7, PPP3CC, ATP2B3, GLOD4, MFN1, INTS11, RBM39, NDUFA5, ORMDL1, PJA1, STX17, ZNF248, PTGR3, SNED1, TRAK2, MEMO1, CPAMD8, HNRNPH3, ISCU, NUCKS1, GTF3C4, HNRNPR, MTUS1, IDS, DEDD2, MFSD1, RNASEL, MTHFD2, DUSP6, GPBP1, ANKRD11, SPTLC3, MORF4L1, RAP2A, MANEA, SIRT1, AP1G1, DHRS13, PTBP1, GBF1, RAB3D, BLZF1, CD2, CRY1, ELAVL2, PPP1R10, CRYGS, TBC1D8B, DDB1, KCND1, PDLIM5, DZANK1, HUS1, TRMT13, ZNF793, CENPC, ZBTB1, CDC123, KCNQ5, CNDP2, TSPAN12, RGS7BP, ATP13A3, CEP350, RHBDD1, CHIC1, GLYATL1, IQGAP3, FLCN, PFN2, HCN1, COA5, WDR5B, ANGPT2, DIP2C, SON, COPS7B, DYNC2LI1, HDAC6, UBA5, AFAP1L1, HACD4, STRAP, ITGB1BP1, DIABLO, AIG1, TMEM135, C5, LMLN, VCF2, PLAU, PXYLP1, PDE3B, ZNF266, MYH11, COL4A6, DTWD2, RELN, ADD3, OTP, RBM15B, MSH6, INHBE, NUB1, MTA3, SCAF8, CUTC, TBX19, CIDEA, RAD23B, RPS6KA3, ARL6, TFPI, ADD1, NR2E3, AMN1, NOL4L, ZNF706, MTMR9, IFT54, CTSF, NOTCH2, CCDC25, ZNF804A, NR3C1, NCBP2, TMEM168, SNX22, IFI44, TNIP2, ATP1A4, CIBAR1, XRN2, ELP5, ZBTB26, TVP23B, SIRPD, ZCCHC4, DNAI4, OTUD4, NEBL, DNAJC13, GSTM4, ARVCF, FASLG, MRPL13, FBXW4, IL33, NOC3L, GEN1, OPCML, EPM2AIP1, STK17B, IFI30, SUMO1, MORN4, FGF9, MPPED2, PCDH17, PPP2R3A, PIGU, CLIC2, IRF1, ZNF623, TRMT10B, GABRB3, MDK, SLC33A1, GTF2I, TTC14, MYL11, ZNF510, MME, NDUFC2, HP1BP3, ZNF738, KLHL9, ZNF541, MICU3, IPO5, CNGA1, MICOS10, HNF1B, SLC35D2, SYF2, AFDN, SLC17A7, SASS6, MYO6, GPR155, PSMA5, CDC14B, GKAP1, PEG10, DNAJB1, ABITRAM, ADGRG6, GARNL3, TYW1, DPP4, RASL10B, SREK1, GNB5, NIPSNAP2, ATP5MG, MGA, LIG4, DHRS2, VSIG4, GARIN1B, SUCO, ZSWIM8, CIPC, MAP4K5, GAS2L1, NEK9, NAAA, MOSPD1, PEX19, PLCL2, PTH2R, SNX25, FBXL13, SLC46A1, RNF10, CNOT7, EPG5, SLC16A1, CHCHD4, SORBS1, CFAP206, ESR2, STC1, TMEM266, COL4A3, LAS1L, CREBL2, CYB561D1, CBLB, CH25H, SCLY, AP3M2, ARL3, ZSCAN23, PRUNE2, ZSCAN29, TRAF3, PRKAB1, SUSD6, BTF3, PAPOLG, ARHGEF18, IFTAP, NDRG3, CMTM4, RBSN, CRLF1, ANAPC15, PPP2R2B, LRRC34, CHD2, ZKSCAN2, HFE, SERPINB11, PROSER2, ZSCAN2, GIGYF2, NKTR, TCHP, PANK1, CDC14A, TBC1D31, ASB9, ENO2, ADIPOR2, OSBPL11, VLDLR, KCTD14, ASCC3, ANGPTL2, AMOT, ULBP1, LRRN1, CHAMP1, SYDE2, ZFPM2, ST6GAL1, RBM38, PPM1E, SPATA22, TMC1, FSAF1, NQO1, STYXL1, TBC1D25, BEX3, PRR11, VIT, SC5D, LMNB1, KLLN, MIPOL1, AMIGO2, INTS8, ZRANB2, THNSL1, UBE2W, MOB4, TMEM154, NETO1, ACAD10, FOXP2, MRPS18C, POSTN, ILF3, IL33R, PCMT1, HMGB1, AGO1, MORF4L2, LEPROT, THAP10, USP15, STOX2, GLDN, RGS14, METTL16, BBS2, PLA2G7, PCDHB7, CYB561A3, NELL2, ABHD3, KANK2, RNF149, SCD, SMC2, ITGB5, USP13, VPS72, AP3M1, DERL1, NALF1, CCDC144A, UBR4, SYNPO2, PLXDC1, GTSE1, MED19, PHC3, CTDNEP1, ALG9, MAP2K6, DUSP11, KIF5B, RBM26, TIPIN, TUBA1A, ZNF410, CAPN3, TTC1, NHLRC2, ZNF605, SEPSECS, PTGER3, ZHX1, RIF1, MCTP2, CAPN11, RNF138, FRAT1, KHDC4, TMEM108, CNOT4, ZNF230, SLC39A9, TMEM230, ARSJ, GLRB, KANSL2, ANKRD49, UBE2N, RAB28, CDC40, UBE2R2, KCNK1, DUSP18, MGRN1, PIP4K2C, ASB4, VTI1A, ABCG1, DCLK1, CFAP20DC, ADORA2A, INSIG2, EPC2, RBM42, LIPG, TMEM161B, ARHGAP27, PURA, CCDC92, ROBO3, DAZAP2, CSMD1, MED17, SPARC, MAPKAP1, SFXN1, PIGN, CYP2U1, ATP9B, SNX18, GBP4, RETREG1, TRPV5, MIER1, WT1, BAAT, CSMD3, TCEAL9, GNPDA2, TRIM68, MLLT3, HTR7, POGK, RASGRP1, KAT2A, PCLO, AEBP2, SST, RBBP4, RHOBTB1, ARHGAP6, MRTFB, CNIH1, PDE4B, TMEM139, PARG, ECI2, CLSTN2, CAAP1, HLA-DOA, SLC60A1, EGFR, CLASP2, TMEM33, TMEM9, DYNC1LI2, DIAPH3, PLAAT4, RGL1, YIPF4, RMDN2, C9orf72, TCFL5, CC2D1B, ADGRD1, GPD1L, CDV3, PPM1H, ZFP64, YPEL2, KCTD1, MARF1, UBE2G2, PRP4K, NHLH2, RELA, SP4, GLRX3, PSEN1, ANKRD28, ZDHHC5, ABCA9, STXBP4, CEP44, NAPEPLD, ATF6, UVSSA, ORC3, CYYR1, CCP110, KCTD6, CENPU, DNM3, PRKACB, SACS, PCDH11Y, PAX9, PYHIN1, RAB30, DLG2, POGLUT1, SDC1, ZDHHC16, KIN, YTHDF3, CRISP3, PTPRE, CEACAM6, ZNF37A, CORO1C, DLG1, RBM8A, KICS2, TESK2, AKAP7, ZNF852, DUSP10, LNX2, ANXA5, WAC, FHAD1, TNRC6C, ATP8A1, BCO2, SPG11, AFF3, ELL2, TOP1, GATAD2B, ISOC1, GRIK1, EPM2A, SCN3B, BRD1, GPX5, NT5C1B, MEGF10, ATAT1, CCT4, RHOA, SEMA4D, ZNF501, SLC9A5, ZIC3, TAF9B, COG3, MYOM3, POLR3H, GATA2, CALR, ZNF418, GALK2, PIAS3, FANCF, RXFP1, SMARCE1, CTNNBL1, TMEM60, STAU2, SMARCAD1, PLA1A, SPRY1, IGSF3, SLC25A5, DEPTOR, YBX1, TRIM32, HS2ST1, PDE8A, SLC44A1, PPP1R3C, GOSR2, NUP50, TRIM44, SPP2, MXRA7, PRR3, LARP1, TCP11L1, MAGI1, PLEKHS1, ARHGAP9, FBXO33, CAMKMT, WDR17, PRDM10, PDIK1L, CIT, TBC1D7, DDIT4, ZBED4, CPNE9, COG2, HNRNPA2B1, HABP2, KANK1, PIGX, PHF8, SPAG11B, DRC8, TRIM27, P3H2, ESCO2, LDHA, RAB12, SLC13A3, SEL1L, TRIM9, PHYHIPL, PAFAH1B2, RAP2B, UBA6, TMEM273, CALCRL, SPATA1, BCL9L, COL15A1, AQP9, KIRREL1, PRKG1, ATF1, SLC37A3, UBL3, RALB, ENPP3, RNF7, GGA2, FILIP1, NNAT, RAB7A, HS3ST1, ATP1B1, ZNF45, NR2F2, BRPF3, MAX, TMEM220, RBBP9, MCOLN3, AKAP6, CHRM3, NREP, WASF1, SHMT2, SRGAP1, VPS33A, BTN2A2, ZEB2, HSD17B1, IFT88, ITGA9, STAG1, DAZL, GPC6, PDK3, EXOSC10, LRRFIP1, RIMOC1, VSTM2A, HACD3, ASPH, ADAMTS18, NID2, LYRM4, MARVELD1, MAP10, CNNM1, CXCL16, MOB3B, ARHGAP24, WIPI2, NUMB, ZNF169, WDR33, NAV3, RAB29, TPST1, SNRPN, NBR1, ITPRIP, CCDC15, PEX13, ATP10B, ANAPC5, CNRIP1, KCNJ3, PLK4, ZNF626, ZNF552, PLP1, SV2A, RYR2, PSME4, NFATC2IP, TMEM182, ELAPOR1, DCTN4, LRP12, ITGB3BP, KLF9, ZFP41, RCC2, TOX4, CYP27B1, SPATA6L, C3orf52, C14orf132, RGS12, TTLL3, POLE2, AGO3, PSMB2, PHF20, ITPK1, COL11A1, FBLN1, GTSF1, IKZF1, BARD1, FBXO28, RBM25, SYNE1, ACVR1B, ARMC8, NFATC2, CLDN12, KIF13B, RIC8B, IFNLR1, ITPRID1, MARCHF7, TNKS2, GPM6B, GEMIN5, SLC2A5, VPS35, ADAMTS9, GRIA3, KCNA2, GM2A, TMEM45B, FNDC3A, CD83, STRBP, HLA-DPA1, KPNA3, CD274, NAMPT, SLC35A2, C11orf58, TRIM37, GLIPR1, NEFL, EPHA3, PLGLB2, NSD3, MYLK, OPTN, PRKAG1, RILPL1, CNTN3, CCND3, SPRYD7, PERP, ZIC4, CCDC185, NUF2, ADGRG2, CHD1L, HSPB6, KCTD16, BAG5, ARID1A, CALD1, LRAT, RDX, CMAS, ADAM12, PRPS1, PYCARD, WIPF1, ZNF747, CGRRF1, KCNF1, BPTF, ARHGEF7, BCORL1, ZBTB16, MIDEAS, PAPSS2, UCK1, CACNA1C, CSPG5, MAZ, SARAF, EPB41L1, KY, STON2, ARID2, SCAF11, CD302, CLEC7A, MYEF2, FAM53C, TMEM98, MUC15, RDH11, LIFR, PATL1, TIMM17A, MAPK13, TOM1L1, DNAJC3, WDR44, EIF3A, ADAR, TRIM58, FKBP3, EDNRA, RNF146, SOX13, ANKLE2, PPIL6, CDC42, ATXN3, ZNF783, PNISR, AMBRA1, POLR1D, PRPF18, PAICS, USP54, TSEN2, RCBTB2, NR2C1, MGST1, MINPP1, PTMS, ACADM, PUM1, SMAD4, GLIS3, STEAP4, KPNB1, SDHAF4, TMEM41B, RBM24, BCL2, TXNL1, ANO1, TFRC, IVNS1ABP, PRSS16, KLF4, NMT1, TMEM132D, SNX16, HACD2, SOWAHC, TNFSF13, EMG1, GINS3, DDAH1, MS4A7, DIO2, FAM120A, CREG1, OPRK1, TNFRSF10D, MET, SLC39A8, SCARB2, ZIC5, IL20RB, PCM1, NRXN3, DCUN1D4, NTNG1, SUSD4, MSH2, USP38, PAPPA, PRELID2, HDAC9, NUMBL, CPNE3, TUBB1, PADI1, PPP1R9A, PPM1D, PLEKHA1, KIF1B, FHL5, GJA5, EFNB2, VPS13B, ZNF28, HOXC5, JUN, DDX6, NHSL3, CAPN13, HMG20A, SEC23IP, MIF4GD, ZNF33B, LRRC8B, GPD2, EXOC4, PKIA, OMG, DNHD1, MACO1, DMRT2, KBTBD4, SLMAP, CCDC28B, ATP5F1B, ZNF273, ST8SIA4, TTLL5, MARK3, HIBCH, AUTS2, CARD8, ASF1A, NUP214, CC2D2A, NLK, CEP97, RAB37, NLGN2, SEPHS1, CDKN3, MBD2, TRMT1L, FUT8, NUDT18, ODR4, CD69, GSTCD, EXOC3, FBXL5, ARHGEF12, KCNE4, USP42, DUSP3, LRP2, IL15, STARD9, TRIO, ANTXR1, RBPJ, FAM222B, BLCAP, CLN5, ABCC5, FANCD2, GEMIN8, PRKCG, TOR2A, AIPL1, CCDC197, CFL2, PABPC1L, PWWP2A, SOCS2, ADNP, HYOU1, CASP8, ARMH3, GALNT1, PWWP3B, PARP9, DHX33, PPP3CB, SLFN5, KLK11, AOPEP, PGM5, GABRA2, PPP4R3A, PPP1R3D, NELL1, TCF4, AP4E1, ACTN4, STK40, AKR1B10, SLC22A5, DNASE1L3, ACAD8, SMIM15, SNX7, DLD, EPHA5, GTF2B, PDE4D, TIMM23, GBP1, PRKCH, ZKSCAN8, TCF7L1, NRIP1, TMEM218, BCOR, DHX36, RIPPLY3, SLC51A, U2AF1, NIBAN1, FMO3, FYTTD1, RBFOX2, AGTPBP1, COX7A2, MBP, ADORA3, RBMS1, ADH6, GALNT11, TMEM132C, SPAST, PARD6B, PNMA2, RCAN2, ZNHIT3, PPP6R2, ZNF460, IGF2BP2, STK16, DENND1B, CHEK1, HPGD, ZBTB44, ITCH, AGPAT3, MACROD2, FGFR4, FAM174A, SLC11A2, RGL2, PLSCR4, STK17A, EIF2AK1, TRAPPC8, GPX8, ENPP2, DBR1, C6orf58, ZBTB39, CIRBP, LAMC2, TBCE, HSPA12A, FABP7, EPPIN, LATS2, EPAS1, MYH15, LRRC17, WDR48, CFAP69, SLC36A4, SESN3, PHKB, OR51E2, UBR3, NOVA1, MID1, C1QTNF7, MRPL45, TEX10, DZIP1L, ARSG, SUCLA2, LARGE1, FOXN2, KRAS, GDE1, GAB1, CLEC3A, PRKCE, TPD52, ZXDB, ATG5, VTCN1, ATAD1, PIN4, FOXO1, FNDC3B, CRTAM, SOS2, MEN1, ARHGAP11A, DGCR2, OAS3, LPAR1, PCMTD1, MREG, LGR4, TGOLN2, LUC7L2, GPR107, KNL1, FUS, ACADL, GLS, KTI12, PEAK1, PIK3AP1, ZNF680, PGAP1, SKIDA1, PGK1, UBXN10, UBR7, TRIM26, UNC45B, KLHL27, B4GALT1, DR1, COL12A1, BTG1, SLC30A5, VPS13C, MS4A3, UQCC1, MUC20, PRRX1, KBTBD8, ATXN7L1, DPAGT1, ARNT, SF3B4, RBM48, BCLAF3, HTR2C, PAN3, PTGES, KLHL14, NCDN, HERC4, CCR1, TRIM10, FBXW7, DUOX2, TRDN, GAST, PRPF39, SND1, DTD2, SERPINE1, OAS1, REDIC1, GPALPP1, CRIPT, FZD3, DCLRE1A, TTC39A, PRKAR1A, ZNF175, DISC1, DYRK1A, SLC15A2, CCNY, RAB3GAP1, EBF2, LPP, HIVEP2, UBE3D, NCF4, RER1, KIF18B, SLC35B3, FRYL, LUC7L, PTPRB, SLC35A3, ACSL6, NUP205, ZNF507, ART3, KIF3B, GABRB2, SEC63, EBF3, EDN1, IPO7, DCTN6, PKHD1, RNF212, ZNF681, ROGDI, NF1, RPGR, IL11RA, RRAS2, SLC1A4, SP1, FOXN3, TRIM4, XIAP, TMOD1, ADGRL3, TRAK1, APP, B4GALNT1, TFEC, SHTN1, SF3B1, CEPT1, MSX1, SH3D19, RPRD1B, MYT1L, SHCBP1, MVP, ZCCHC3, PLCH1, RHOBTB3, CCDC178, PMPCB, RAD51, BICC1, MTMR6, THBS1, CIAO2A, ELN, MTM1, SCLT1, CNTNAP2, HIF3A, TDRD9, LYSET, DHX15, NGLY1, PABIR2, SETX, RPE, SLAIN2, GRM8, VPS37A, TIPRL, FAM135A, DPP10, SAT1, ZNF2, RRAGB, BCKDK, SLC2A10, CCNT2, ANKRD13C, MAL2, PRDX3, OPN3, SEC16B, TPR, HMGB3, NUCLEOLIN, CMPK2, KL, NCKAP1, CAMK2D, SELENOF, PAPOLB, RSBN1, FYB2, NCALD, NRG1, MMRN2, NUP153, SEC14L1, ZFAND6, NPR2, OSBPL3, ZWINT, TMEM214, MBTD1, PPM1B, RAB5B, LANCL1, WDR26, SLC12A2, DTX3L, RP2, RTN4RL1, MESD, DNAAF5, MMAA, COQ3, INTS6, PGPEP1, CHURC1, CCDC186, SRSF8, GFUS, UBAC1, GDPD5, KCNAB1, TMEM248, XPNPEP3, SRRM1, TRIM14, UMPS, SYT9, KANSL3, ATR, A2ML1, ST6GALNAC2, NFIA, ADA2, SLCO2B1, YOD1, SAMD4B, SDHAF3, COQ2, DENR, ADHFE1, BLOC1S6, SH2D4A, FAM177A1, ASB13, OSBPL6, HLA-DQB1, AKR1A1, PARP2, CERT1, RTF1, THAP6, PRDM5, WSB1, CDS1, PALM2AKAP2, PEG3, GOLGA4, SENP6, ZSWIM5, DGKA, GRIN2A, TRIM22, ZC2HC1A, ADCY9, IFNAR2, SPATA18, HMGN2, LAMP2, FBXL7, MEF2C, NRCAM, CRLS1, KHDRBS3, C6orf136, HOXA10, GFPT2, PCGF5, EMSY, PRIMA1, MUC17, GUCY1B1, YTHDC1, IL17RD, RPRD1A, NR1H4, GAS1, CTNNAL1, SYNJ2BP, DNER, IL1RAP, WDR5, PURG, RSU1, FZD8, FNDC5, RUNDC1, TMPRSS3, PDCD6IP, RAD54B, MIX23, DTNA, RBM3, ADAMTS5, CAPS2, OCIAD1, TLE5, PHF6, SAP30, LMX1A, B4GALT7, SLC24A3, MEX3C, HIP1R, CDH19, ABCA1, OSBPL1A, B3GNT2, SNX29, AKAP10, HPS3, SUV39H2, HAT1, SAP30L, NR4A2, FAXDC2, KLHDC7A, ALG6, ADCK1, PPP2R5E, AZI2, GATA6, MCL1, FUT1, PABIR3, UBP1, HDAC2, NDUFS2, FAM117B, PODN, MTHFD2L, MAP3K20, USP12, MAGEE1, TMEM129, SLC39A13, ELMO2, RAB8A, RNF150, RPS6KA5, ATP11B, KCTD18, MAPKAPK5, CMTR2, PRPF3, ZSCAN32, CASC3, SLC4A4, CRB1, MLLT10, ZC3H13, TRIM6, VWA3B, SYTL2, GCNA, ABHD17B, PYROXD1, SNX3, MCU, ALCAM, MED31, CEP250, DUSP28, WDR36, KCNJ10, DNAJA1, TOP2A, TSNAX, DCLK2, ZC3H12B, PBX2, PLD1, SPATS2, GABARAPL1, SGO2, ZMYM4, LRRC8E, RFFL, SLC37A2, AFF1, FREM2, CAMKK2, AJAP1, TASP1, PMS1, GUCA1A, INSR, NCAM1, OGA, ITPR2, SPACA9, FCRL2, ALDH6A1, NUCB2, CDK7, FZD5, SDE2, KRABD5, SEC61A2, GADD45G, MPEG1, BNC1, COG6, LACTB, SMC4, QNG1, CD28, RAPGEF2, SPART, MYO3A, CX3CR1, DIDO1, CHST14, ANKFY1, IFRD1, PCCB, ZNF503, MAPT, CARF, TBC1D1, DTX4, ADPRH, STAG2, TRIM35, FAM174B, ORC5, DMTF1, USP45, PRPF38B, ATP5MC3, GTF3C3, ACAT1, ADARB1, DNAL1, POLR2A, ZMYND8, MBD1, CHD6, NBEA, BRCC3, RMND5A, VEGFD, HSD17B7, CUL4B, SEC62, SMOX, E2F7, KATNBL1, EDIL3, EFCAB13, ATM, VCL, COPS5, ST3GAL3, RBM6, ARMCX4, MPC1, GTF3A, UBE2J1, SIPA1L2, MLH1, CILK1, CASP2, PLEKHA5, AP2B1, TMTC3, TMEM123, TCEAL8, EPB41, DNAJB14, NANS, NOL10, PPP1R1C, HNRNPH2, RECK, STMN2, CNTLN, TMEM87A, ATP1B3, ITGA10, PATZ1, POT1, GFM1, NUP62CL, RABEPK, KIAA0319L, RPL27, MIB2, RNF32, DIP2A, MOXD1, SATB2, CAPZA1, TTC13, ABHD5, TAF4B, L2HGDH, SGPP1, SULT1E1, EIF4G2, ZNF275, DHRS3, JRKL, CLDN11, FNBP1, SEC31A, EBF1, RBBP6, SLC25A44, CPNE8, GDAP2, PHF14, DOCK8, SMYD2, OSTM1, IGSF1, TNKS, FUBP3, CALB1, VEZT, CLEC16A, PUDP, ZBTB18, SOCS7, MTMR12, IL12B, DDX52, ZMAT2, ELP4, CD226, PIBF1, CTH, SLC22A16, LRFN5, TJP2, KCNG3, ABCB4, ZNF792, NFYB, DRC3, CXCL12, PF4V1, DUS4L, RIMS2, TANC2, SH3KBP1, C9orf40, RCN2, UBE2F, ELF1, AS3MT, SLC25A23, TMEM17, SLC30A8, ZNF638, PLEKHB2, ZNF599, PIWIL4, ARB2A, IQGAP2, IL6ST, MMD, ZNF770, HTRA2, HS6ST3, TBC1D22B, SHPRH, CFAP70, ELMOD2, IL6, UHRF2, SLC6A15, CSTF1, ARIH2, TCEAL7, RBFA, PHACTR3, RAD52, YAP1, DSEL, ECHDC1, HDDC3, TOGARAM1, TBCEL, MRPS7, RGL3, BPHL, RANBP17, MAP7, BNIP3L, FIP1L1, ABLIM2, FBXO8, EVI5, VEGFA, FOXO3, FSTL1, SPOP, DHX57, QTMAN, MINK1, ANKRD13A, KCNJ2, CPOX, DCTN2, RORC, SGMS2, NLRC5, TENT4B, C1orf52, CHTOP, ATG4A, ADSS2, FAM124A, NFX1, SAP30BP, OXR1, CFAP410, MTTP, KDSR, ZNF300, TMEM14B, PTPN11, CFAP54, TAPBP, RRN3, KLHL6, PAK2, SPHKAP, SP100, CNBP, EFCAB6, WNT2, PRPH2, HTR2A, CFAP418, RTN3, CCN6, KLF11, PHC1, TFAP2A, PIP5K1A, RAPH1, PDE12, PRIM2, KANSL1, CD47, PPRC1, TSC22D2, COQ5, ZFTRAF1, MBNL1, MIMS1, ADAMTS6, ANXA4, TFE3, POLK, EGFL6, MFAP3L, MTRR, TRAF3IP3, RSPO3, GEMIN6, ITM2C, PARP16, E2F5, TPD52L1, UBR5, OIP5, SVIP, THAP1, HSPA14, ADAM18, CKS1B, LCOR, CTTNBP2NL, STS, CREG2, ANKRD34C, LURAP1L, ST7L, CCDC3, LRRC3B, ZNF274, SERPINA3, CDC42SE2, CCDC82, KPNA4, TTC7A, RHAG, PPIL2, B3GLCT, ARGLU1, PTPMT1, BTAF1, STRN3, USP14, CCND2, VWA8, TBL2, SEC11C, NFE2L2, NCOA1, PGBD1, HOXD9, GATM, ATF3, LIMS1, PLEKHG4, PFAS, CD84, POLR2K, GLCE, ARHGAP21, RAB36, FAM76B, AIFM1, XRCC4, TENM2, AKAP12, AMPD3, UBE2Q1, MAP7D3, C5orf22, PCNX1, CD55, PCDH7, WBP2, NEGR1, PLEKHA6, RNF141, LYSMD4, ST6GALNAC3, USP46, PABIR1, TAOK3, UBXN2B, CCN2, TTC7B, TANGO6, SGPL1, JARID2, VANGL2, LRGUK, PMP22, ATP7A, DENND2D, KIAA0825, HMCN1, ZNF451, NEK7, MTMR4, ZNF280B, RABGAP1, KXD1, CCNYL1, NFKB1, SPEF2, CAPN6, KCNMB2, WDR20, FGF13, TIMM8A, EIF4B, ZBTB10, SUFU, ZFP28, DICER1, ZNF229, ACOT8, GALNT13, CDS2, SALL1, RPS27L, GNAZ, MRPL27, SPINK5, BBS10, LAPTM4A, CCDC88A, LGTN, BEX5, LDB3, TBC1D12, TAF1, YAF2, DNAAF9, RIN3, EGLN1, C2orf72, PLA2G6, SEMA3A, RPS6KC1, RHOT1, FUNDC2
Column: pone.0022508.s007.xls-Tissue_7A-miR-383tgts_M

Paper: PMC3141058 (part 5 of 8)
